Paper: PMC13596822 (part 2 of 3)
Gene lists read by software from the paper's tables and supplementary files (Rummagene). Names were converted to human gene symbols, whatever the organism studied; row order is not kept.

Column: pcbi.1014665.s004.xlsx-TableS4-Unnamed_1
Genes (860): A2M, AANAT, AASS, ABCA1, ABO, ACE, ACE2, ACLY, ACOT7, ACP3, ACTA1, ACTB, ACTBL2, ACTG1, ACTG2, ACTN4, ADAM10, ADAM17, ADAMTS13, ADAMTS4, ADAMTS5, ADM, ADRA1D, AFM, AGER, AGR2, AGR3, AGRN, AGT, AGTR1, AHR, AHSA1, AICDA, AIMP2, AIRE, AKR1B1, AKT1, ALB, ALG1, ALKBH6, AMBP, AMPD1, AMPD2, ANGPTL4, ANGPTL8, ANKRD1, ANP32B, ANPEP, ANXA1, ANXA3, AOPEP, AP5B1, APC, APCS, APLNR, APOA1, APOB, APOE, APOL1, AQP2, AR, ARHGAP4, ART4, ARTN, ASAH1, ASGR1, ASS1, ATP12A, ATP4A, ATP6V0A2, ATP6V0A4, AXL, AZGP1, AZU1, B2M, BACH1, BASP1, BBOX1, BCAR1, BCL6, BGN, BIRC5, BNIP3, BPI, BRD2, BRD4, BRSK1, BSG, BTG2, BTG3, BTN3A2, BTN3A3, C1QB, C1QTNF6, C1R, C1S, C3, C3AR1, C4A, C4B, C4BPA, C4BPB, C5, C5AR1, C6, C6orf47, C9, CA11, CA8, CALCA, CALCR, CALHM3, CALR, CAMK2A, CAMK2B, CAMK2G, CAP1, CAPNS1, CARD19, CARMIL2, CASC3, CASK, CASP3, CAST, CAT, CAV1, CBLC, CCL1, CCL13, CCL2, CCL4, CCL4L2, CCL5, CCN1, CCN2, CCNA2, CCNB1, CCNB2, CCND1, CCR2, CCR5, CCR6, CCR8, CD14, CD151, CD163, CD19, CD1D, CD22, CD24, CD247, CD274, CD28, CD2AP, CD34, CD36, CD38, CD4, CD40, CD40LG, CD44, CD46, CD5, CD53, CD55, CD58, CD59, CD68, CD74, CD79A, CD80, CD83, CD86, CD8A, CDA, CDC42BPG, CDC50A, CDH13, CDK1, CDK2, CDKN1A, CDKN1B, CDKN1C, CDX2, CEACAM3, CEACAM5, CEACAM7, CENPA, CFAP410, CFB, CFH, CFHR5, CFI, CFL1, CFP, CHKA, CHST9, CIITA, CLIC5, CLU, CMIP, CNR2, CNTN1, CNTNAP1, CNTNAP2, COL3A1, COL4A3, COL4A4, CORO1A, CORO2B, CORT, COXFA4L3, CP, CPT1A, CR1, CR2, CREG1, CRK, CRMP1, CRP, CRTC1, CSE1L, CSF1R, CSF2, CST3, CST4, CTF1, CTH, CTLA4, CTNND1, CTSB, CTSC, CTSD, CTSE, CTSL, CTSS, CUBN, CXCL10, CXCL16, CXCL8, CXCR1, CXCR3, CXCR4, CXCR5, CYP2C19, CYP3A5, CYSLTR2, DACH1, DAG1, DAPK2, DCN, DCTN6, DDR1, DENR, DES, DFFB, DICER1, DMBX1, DMD, DNASE1, DNM1, DNM1L, DNM2, DPP4, DUSP1, DUSP5, DUSP6, EBI3, EDN1, EDNRA, EGF, EGFR, EGR1, EIF2S1, EIF4A2, EIF4E, EIF4G1, ELAVL2, ENO1, ENO4, ENPEP, ENPP2, EPHB2, EPHX2, ERV3-1, ERVFRD-1, ERVMER34-1, ERVW-1, ETS2, EXO1, EXT1, EXT2, EZR, F2, F2R, F5, F9, FABP3, FAS, FAT1, FCGRT, FCN3, FGF2, FGFR1, FHL5, FIS1, FKBP1A, FLOT1, FLOT2, FMN1, FMNL1, FMOD, FN1, FOS, FOSL1, FOXP2, FOXP3, FSTL1, FUT2, FUT4, GABPA, GAD1, GAPDH, GATA1, GATA3, GATM, GCC2, GCLC, GDF10, GDF15, GDNF, GFAP, GGCT, GH1, GJA1, GJA8, GLP1R, GORAB, GORASP1, GPANK1, GPC3, GPC5, GPHA2, GPNMB, GPR162, GPR174, GPSM2, GRAP2, GSK3B, GSR, GSS, GSTK1, GSTM1, GZF1, GZMA, H3C14, HACD1, HAND1, HAO1, HAVCR2, HBE1, HELT, HESX1, HFE, HIPK2, HLA-A, HLA-B, HLA-C, HLA-DMA, HLA-DQA1, HLA-DQA2, HLA-DQB1, HLA-DQB2, HLA-DRA, HLA-DRB1, HLA-DRB5, HLA-E, HLA-F, HLA-G, HMOX1, HNF1B, HNRNPC, HNRNPL, HP, HPGDS, HPSE, HRH3, HSP90AA1, HSP90AB1, HSPA5, HSPG2, HTRA1, ICAM1, ICOS, IFI16, IFI27, IFIH1, IFNA1, IFNA2, IFNB1, IFNG, IGFBP2, IGFBP7, IKBKB, IL10, IL13, IL15, IL16, IL17A, IL1A, IL1B, IL1R1, IL2, IL21, IL22, IL27RA, IL2RA, IL33, IL33R, IL4, IL40, IL4R, IL5, IL6, IMPDH1, IMPDH2, INF2, INPP5D, INS, IQGAP1, IRAK1, IRF4, IRS2, ISYNA1, ITGAV, ITGB1, ITGB3, ITGB6, ITPR3, JAK1, JAK2, JAK3, JUN, KCNMA1, KDR, KEAP1, KIRREL1, KL, KLF15, KLK3, KLK4, KRAS, KRT20, LALBA, LAMB2, LAT2, LCAT, LCN2, LDLR, LDLRAP1, LEMD2, LEP, LGALS3, LGI1, LHX1, LIF, LMNA, LNPEP, LOC102723971, LPO, LRCH1, LRP2, LRPAP1, LRRC55, LTA, LTB4R, LTC4S, LUM, LY75, LYZ, MAF, MAG, MANBA, MAP2K7, MAP3K5, MAP3K7, MAP4K1, MAPK1, MAPK14, MAPK3, MAPK8, MARK2, MASP1, MASP2, MBL2, MC1R, MC2R, MCC, MCPH1, MDM2, MEP1A, MERTK, METTL3, MFN2, MICB, MIF, MINDY3, MIP, MKI67, MME, MMP1, MMP19, MMP2, MMP7, MMP9, MOG, MOK, MPG, MPO, MPPE1, MR1, MRTFA, MS4A1, MSTN, MT-CO1, MT-CO2, MT-CO3, MT-ND2, MT1A, MT1B, MT1E, MT1F, MT1G, MT1H, MT1M, MT1X, MTHFR, MTNR1A, MTOR, MUC1, MUC19, MUC22, MUC5AC, MUSK, MUTYH, MYC, MYH9, MYO1E, MYOM2, NAGA, NAGLU, NAT1, NAT2, NBAS, NBPF15, NCAM1, NDNF, NEFH, NELL1, NES, NEU1, NFASC, NFE2L2, NFKB1, NFKBIA, NFRKB, NINJ1, NLRP3, NOS1, NOS2, NOS3, NOTCH1, NOTCH2, NPEPPS, NPHS1, NPHS2, NPNT, NPPA, NPS, NQO1, NR1I2, NR2C2, NR3C1, NRIP2, NRN1, NSG1, NT5E, NTF3, NTNG1, NTRK1, NUCLEOLIN, NUP214, OCA2, OLR1, OPN1SW, ORM1, PADI2, PAH, PAK2, PAPPA, PAX2, PCDH11X, PCDH7, PCLAF, PCNA, PCSK6, PCSK9, PCYT1A, PDCD1, PDGFC, PDGFRB, PDK4, PDLIM2, PEBP1, PECAM1, PF4, PFDN4, PGA3, PHKB, PIK3CA, PIK3CB, PIK3CD, PIK3CG, PINK1, PITX1, PLA2G12B, PLA2G1B, PLA2G2A, PLA2G2D, PLA2G4A, PLA2G6, PLA2R1, PLAG1, PLAT, PLAU, PLAUR, PLB1, PLG, PLIN2, PODXL, POLD1, POLDIP2, POMC, PON1, POSTN, POTEM, PPARA, PPIA, PPM1A, PPP1CB, PRAP1, PRDM10, PRF1, PRH1, PRH2, PRKCA, PRKCB, PRKCD, PRKCG, PRKCZ, PROM1, PROS1, PRRT2, PRSS2, PRTN3, PSAP, PSAT1, PSENEN, PSG2, PSMA5, PSMA6, PSMD9, PTER, PTGER2, PTGER3, PTGER4, PTGS1, PTGS2, PTPN11, PTPN4, PTPRC, PTPRN, PTX3, RAB1A, RABEP2, RACGAP1, RAD1, RASGRP1, RBM45, RBP4, RELA, REN, RENBP, RET, RHOA, RIPK3, RLN3, RNF128, RNF19A, RNPC3, RO60, ROBO1, ROBO2, ROCK1, ROCK2, RPL13A, RPL17, RPL17-C18orf32, RPS27A, RSPH4A, RTL10, S100A10, S1PR1, SCN7A, SDC2, SDCBP2, SELE, SELL, SELP, SEMA3B, SERPINA1, SERPINA3, SERPINB6, SERPINB7, SERPINC1, SERPINE1, SERPING1, SETD7, SGCA, SH2D1A, SH3BP5, SH3GL2, SHBG, SIRT1, SIRT6, SLC22A6, SLC25A4, SLC52A2, SLC5A2, SLC6A8, SLCO6A1, SLK, SMAD3, SMAD7, SMG1, SMN1, SNCA, SNX9, SOD1, SOD2, SORBS1, SPAG11A, SPAG11B, SPARC, SPATA2, SPN, SPP1, SQSTM1, SSTR2, ST3GAL4, ST3GAL6, STAT3, STAT4, STK11, SUGP1, SULT2A1, SYK, SYNPO, SYT1, TAGLN, TAP1, TAPBP, TBCB, TBX21, TCEAL1, TCF21, TENM1, TF, TG, TGFB1, TGFBR3, TGM2, TH, THBD, THBS1, THSD7A, THY1, TIMP1, TINAG, TLR2, TLR4, TLR9, TMED7, TNF, TNFRSF10A, TNFRSF10B, TNFRSF11A, TNFRSF12A, TNFRSF1A, TNFRSF1B, TNFRSF21, TNFRSF25, TNFSF10, TNFSF11, TNFSF12, TNFSF13, TNFSF13B, TNFSF15, TNFSF4, TNIP1, TNXB, TP53, TPO, TRAF6, TREM1, TREX1, TRIM21, TRPC6, TRPV6, TSC1, TSC2, TSHR, TSPAN15, TUG1, TXNIP, TYROBP, UBA52, UBB, UBC, UBE2V1, UCHL1, UCN2, UQCC2, USP14, USP15, UTRN, UTS2, VASN, VCAM1, VCAN, VCL, VEGFA, VIM, VTCN1, VTN, VWF, WDR62, WEE1, WNK1, WNT9A, WT1, XDH, XK, XKRX, YWHAG, YWHAQ, YWHAZ, ZDHHC9, ZFP36, ZNRD2

Column: pcbi.1014665.s004.xlsx-TableS4-Unnamed_2
Genes (518): ABCA1, ABCA3, ABCB1, ABCC1, ABCC2, ABCC6, ABCC8, ABCG2, ACE, ACE2, ACTG1, ACTN4, ADA2, ADAM10, ADAM17, ADCY10, ADIPOQ, AGER, AGRN, AGT, AGTR1, AIFM1, AIRE, AKR1B1, AKT1, ALB, ALMS1, AMACR, AMBP, ANPEP, ANXA2, ANXA5, APOA1, APOB, APOE, APOL1, APP, AQP1, AQP2, ARF6, ATP6V1B1, ATP6V1B2, AVPR2, B2M, BAMBI, BAX, BCL2, BCL2L1, BLK, BMP4, BRAF, BSG, BSND, BTK, C1QTNF6, C3, C4A, CACNA1C, CALR, CARD19, CASP3, CASP8, CAT, CAV1, CAV3, CBS, CCL1, CCL13, CCL2, CCL5, CCN2, CCR5, CCR8, CD14, CD151, CD1D, CD247, CD28, CD2AP, CD36, CD4, CD40LG, CD44, CD46, CD55, CD59, CD63, CD79A, CD9, CDC42, CDH1, CDH23, CEP290, CFB, CFH, CFHR5, CFI, CFTR, CLCN5, CLCNKB, CLN3, CLU, COL11A1, COL11A2, COL17A1, COL18A1, COL1A1, COL2A1, COL3A1, COL4A1, COL4A2, COL4A3, COL4A4, COL4A5, COL4A6, COL5A1, COL5A2, COL7A1, COL8A2, COL9A1, COL9A2, COL9A3, COQ2, COXFA4L3, CP, CR1, CR2, CRB2, CRP, CST3, CTLA4, CTNNB1, CTNS, CXCL8, CXCR4, CYBA, CYBB, CYCS, CYSLTR2, DAG1, DFFB, DGKE, DIAPH1, DMD, DNAH8, DNM1L, DPP4, DSP, DYSF, EDN1, EDNRB, EGF, EGFR, EMD, EMP2, ENG, ENPP1, EPB41L3, EPO, ERBB2, ESR1, EYA1, EZR, F2, F5, FAS, FASLG, FBN1, FGA, FGF2, FGFR1, FGFR2, FGFR3, FKBP1A, FLNA, FLT1, FN1, FOLH1, FOXP3, FURIN, GAPDH, GATA1, GATA3, GBA1, GCC2, GJA1, GJB2, GJB3, GJB6, GLA, GNAS, GP1BA, GP2, GP6, GPR174, GRHL2, GUCY2D, HAVCR1, HFE, HGF, HLA-A, HLA-B, HLA-C, HLA-DQA1, HLA-DQB1, HLA-DRB1, HLA-E, HLA-F, HLA-G, HMGCR, HMOX1, HNF1A, HNF1B, HP, HRAS, HRH3, HSPA8, HSPG2, HTRA1, ICAM1, IFNG, IGF1, IGF1R, IL10, IL18, IL1A, IL1B, IL1RN, IL2, IL2RA, IL4, IL6, IL6R, IMPDH1, IMPDH2, INF2, INS, INSR, IRAK1, IRF4, ITGA2, ITGA2B, ITGA3, ITGA6, ITGAM, ITGB1, ITGB2, ITGB3, ITGB4, ITGB6, ITM2B, ITPR1, ITPR3, JAG1, JAK1, JAK2, JAM3, JUP, KAT6B, KCNE1, KCNJ1, KCNJ10, KCNJ11, KCNQ1, KDR, KL, KRAS, LAMA2, LAMA3, LAMA5, LAMB1, LAMB2, LAMC1, LAMP1, LAMP2, LAMP3, LAT2, LBR, LCN2, LDLR, LMNA, LMX1B, LPL, LRP2, LTA, LTB4R, LTC4S, LY75, MAFB, MAGI1, MAGI2, MANBA, MAP2K1, MAP4K1, MAPK1, MBL2, MC2R, MCOLN1, MCPH1, MEFV, MET, MIP, MITF, MME, MMP1, MMP14, MMP2, MMP3, MMP8, MMP9, MOG, MPO, MPV17, MR1, MS4A1, MSN, MTHFR, MTOR, MUC1, MUC19, MYH9, MYO1E, MYO6, NAGLU, NELL1, NFE2L2, NFKB1, NID1, NINJ1, NLRP3, NOD2, NOS2, NOS3, NOTCH1, NOTCH2, NOTCH3, NPC1, NPHP1, NPHP3, NPHP4, NPHS1, NPHS2, NPPA, NR3C1, NRAS, NUP107, ORAI1, OTC, OTOF, OXA1L, PADI2, PAQR9, PAX2, PAX6, PDGFB, PDPN, PDSS2, PECAM1, PEX1, PEX26, PEX6, PIGR, PIK3CA, PIK3CG, PIK3R1, PIKFYVE, PKD1, PKD2, PKHD1, PLA2G2A, PLA2G4A, PLA2R1, PLAT, PLAU, PLAUR, PLCE1, PODXL, POLG, PON1, PPARG, PPIA, PRF1, PRKAG2, PRKCA, PRKCB, PRNP, PRTN3, PSEN1, PSEN2, PTEN, PTGS2, RAB11A, RAC1, RAF1, RASGRP1, RDX, REN, RET, RHOA, RNF128, ROM1, RPGRIP1L, RPL13A, SCARB1, SCARB2, SCN5A, SDHC, SDHD, SEC61A1, SELE, SELL, SELP, SERPINA1, SERPINB7, SERPINE1, SERPINH1, SFTPB, SGK1, SLC12A1, SLC12A3, SLC17A5, SLC19A2, SLC22A2, SLC26A4, SLC26A5, SLC2A1, SLC2A10, SLC2A2, SLC2A4, SLC30A9, SLC3A1, SLC41A1, SLC4A1, SLC4A4, SLC5A1, SLC9A1, SLC9A3, SMAD3, SMAD4, SMARCAL1, SNCA, SOD1, SOD2, SPN, SPP1, SPRY2, SPTB, SRC, STAT1, STAT3, STIM1, STX1A, SYK, SYNPO, TBC1D24, TECTA, TF, TFAP2A, TFRC, TGFB1, TGFB2, TGFBI, TGFBR1, TGFBR2, TGM1, THBS1, THSD7A, TIMM44, TIMM8A, TIMP1, TIMP2, TIMP3, TINAG, TJP1, TLR2, TLR4, TMEM67, TNC, TNF, TNFRSF11B, TNFRSF1A, TNFRSF1B, TNFSF10, TNFSF11, TNFSF13B, TNFSF4, TNIP1, TP53, TREM1, TREX1, TRPC6, TRPM6, TSC1, TTC21B, TTR, TUG1, TYR, UCP1, UCP2, UMOD, USH2A, USP15, VAMP1, VCAM1, VCP, VDAC1, VEGFA, VTN, VWF, WDR19, WDR62, WFS1, WT1, XKRX, XPNPEP3, ZEB1, ZFP36, ZMPSTE24

Column: pcbi.1014665.s005.xlsx-TableS5-Unnamed_1
Genes (286): ABCB1, ACE, ACE2, ACTB, ADAMTS1, ADD3, ADGRG3, ADGRG6, ADIPOQ, ADORA2A, ADRA1D, ADRB2, AGER, AGR2, AGT, AGTR1, ALB, ALPP, ANGPT1, ANO1, ANXA1, AOPEP, APOE, APOL1, ARHGAP29, ASAH1, ASRGL1, ATM, ATP6AP2, ATRNL1, AVP, B2M, BASP1, BBOX1, BCL2, BMP5, C16orf82, C3, C3AR1, C5AR1, CA3, CA4, CALCA, CAPG, CASP3, CASZ1, CAT, CBLL2, CCL2, CCL27, CCN1, CCN2, CCR2, CD163, CD40, CD40LG, CD44, CD46, CD68, CD74, CD79A, CFL1, CHGA, CHI3L1, CLEC7A, CMA1, COL4A4, CREG1, CRP, CST3, CXCL12, CXCL16, CXCR4, CXCR6, CYP3A4, CYP3A5, CYP4A11, CYP4F22, DDR1, DDX5, DPP4, DPP7, DUSP1, DUSP5, EDA, EDEM3, EDN1, EDNRA, EGFR, EHMT1, ENO4, EPAS1, ETS1, FANCA, FAS, FASLG, FGF21, FHL2, FLT4, FMO5, FOXO3, FOXP3, FPR2, FUT1, FXN, GABPA, GAL3ST1, GAST, GATA5, GBP2, GCG, GCNT2, GJA1, GLP1R, GPR183, GSDMD, GSTM1, HAVCR1, HDAC6, HDAC9, HIF1A, HLA-B, HLA-DRB1, HLA-G, HMGB1, ICAM1, IL15, IL17A, IL18, IL1B, IL6, INS, IRF4, ISYNA1, JAK2, KDM6B, KL, KLF15, KLF2, KLF5, KLK4, KLK9, KRAS, LCN2, LDHA, LGALS3, LIMS1, LRP5, LUM, MAP2K7, MAP3K14, MAPK1, MAPK3, MAPK8, MAS1, MASP2, MFSD11, MMP10, MMP2, MMP28, MMP9, MOK, MTOR, MUL1, MYH9, NAGLU, NAT10, NAT8, NBAS, NECTIN1, NFE2L2, NFKB1, NFKBIA, NLRC4, NLRP3, NNMT, NOS2, NOS3, NOX4, NPHS1, NPHS2, NPNT, NPPB, NR1I2, NR3C2, NRAS, NUDT4, PANX1, PCYT2, PDGFRB, PDLIM3, PIEZO1, PIEZO2, PKD1, PKM, PLK3, POLR2I, PON1, PON3, POSTN, PPARA, PPARG, PPARGC1A, PPP1R12A, PRKN, PTEN, PTGER1, PTH, RAC1, RARRES2, RBM45, RBP4, REN, RENBP, RHOA, RNLS, RPS13, RPS6KB1, RUNX2, S100A2, SCN7A, SELE, SEPTIN4, SHC1, SIRT1, SIRT2, SIRT3, SIRT6, SLC12A3, SLC23A1, SLC2A1, SLC2A4, SLC33A1, SLC35A1, SLC4A1AP, SLC5A2, SLC9A3, SLPI, SMAD2, SMAD3, SMAD7, SMURF2, SP1, SPARC, SPP1, STAT3, STIM1, STING1, SUGP1, SYNPO, TAF8, TAGLN, TAP2, TBC1D9, TCN2, TF, TGFB1, THY1, TIMP1, TIMP3, TM7SF2, TMSB10, TNF, TNNT1, TP53, TRIM31, TRPC5, TRPC6, TTR, TUG1, TYRO3, UROD, USP1, USP22, UTS2, VDR, VEGFA, VEGFC, VIPR1, VWF, WNT3A, YAP1, YWHAZ, YY1AP1, ZBTB20, ZGLP1

Column: pcbi.1014665.s005.xlsx-TableS5-Unnamed_2
Genes (387): ABCA3, ABCC6, ABCC8, ABCC9, ACE, ACE2, ACSM3, ACTA2, ACTN4, ACVRL1, ADA2, ADAMTS13, ADD1, ADD2, ADIPOQ, ADM, ADRB1, ADRB2, ADRB3, AGER, AGT, AGTR1, AGTR2, AKR1B1, AKT1, ALB, ALDH2, ALMS1, AMACR, AMBP, ANO1, APLN, APOA1, APOB, APOE, APOL1, APRT, AQP2, ATP6AP2, ATP6V1B1, AVP, AVPR2, B2M, BBS2, BBS5, BBS7, BBS9, BDKRB2, BMP2, BMP4, BMP6, BMP7, BMPR1B, BMPR2, BSND, C3, CACNA1C, CACNA1D, CAPN10, CASR, CAT, CAV1, CBS, CC2D2A, CCL2, CCN2, CCR5, CD151, CD2AP, CD36, CD40LG, CD46, CD79A, CDKAL1, CDKN1C, CDKN2A, CEP290, CETP, CFB, CFH, CFHR5, CFI, CFTR, CHGA, CLCNKA, CLCNKB, COL3A1, COL4A1, COL4A2, COL4A3, COL4A4, COL4A5, COMT, COQ2, COX5A, CRB2, CRP, CST3, CTLA4, CTNNB1, CTNS, CUL3, CXCL8, CYBA, CYP11B1, CYP11B2, CYP2D6, CYP3A5, DARS2, DCDC2, DGKE, DGUOK, DNMT1, ECE1, EDN1, EDN3, EDNRA, EDNRB, EGF, EGFR, ELN, ENG, ENPP1, EPO, ESR1, EYA1, F12, F2, F3, F5, FANCA, FAS, FBN1, FGA, FGF2, FGFR3, FHL2, FLNA, FLT1, FLT4, FN1, FOXF1, FXN, G6PC3, GATA4, GATA6, GBA1, GCK, GGT1, GHRL, GLA, GNAS, GNB3, GPT, GSDMD, GSTM1, HFE, HGF, HIF1A, HLA-B, HLA-DRB1, HMOX1, HNF1A, HNF1B, HNF4A, HP, HPRT1, HSD11B2, HTR2A, HTRA1, IAPP, ICAM1, IFNG, IFT172, IGF1, IGFBP1, IL10, IL17A, IL18, IL1A, IL1B, IL1RN, IL4, IL6, INF2, INS, INSR, INVS, IQCB1, IRS1, ITGAM, JAG1, JAK2, KAT6B, KCNJ1, KCNJ10, KCNJ11, KCNJ5, KCNQ1, KDR, KL, KLF15, KLF2, KLHL3, KNG1, LAMB2, LARS2, LCN2, LDLR, LEP, LEPR, LIPC, LMNA, LMX1B, LPA, LPL, LRP2, LYZ, MAFB, MAS1, MBL2, MEFV, MEN1, MET, MGP, MME, MMP2, MMP9, MT-CO2, MTHFR, MTOR, MUC1, MYBPC3, MYH14, MYH7, MYH9, NAGLU, NEDD4L, NEK8, NF1, NLRP3, NOS2, NOS3, NOTCH1, NOTCH2, NOTCH3, NOX4, NPHP1, NPHP3, NPHP4, NPHS1, NPHS2, NPPA, NPPB, NPR1, NPR3, NPY, NR3C1, NR3C2, NSD1, OTC, PAH, PAPPA, PAX2, PDE5A, PDSS2, PF4, PGF, PIEZO1, PIGR, PKD1, PKD2, PKHD1, PLA2G7, PLA2R1, PLAT, PLCE1, PLG, POLG, POMC, PON1, POSTN, PPARA, PPARG, PPARGC1A, PRKAG2, PRKAR1A, PTEN, PTGS2, PTH, RAF1, RBP4, REN, RENBP, RET, RETN, RHOA, RNLS, RPGRIP1L, SALL1, SCARB2, SCNN1A, SCNN1B, SCNN1G, SDCCAG8, SDHB, SEC61A1, SELE, SELL, SELP, SEPTIN4, SERPINA1, SERPINB7, SERPINC1, SERPINE1, SFTPC, SGK1, SHBG, SIRT1, SIRT2, SIRT3, SIX5, SLC12A1, SLC12A3, SLC17A5, SLC19A2, SLC26A4, SLC2A1, SLC2A10, SLC2A2, SLC30A9, SLC41A1, SMAD2, SMAD3, SMAD4, SMAD7, SMAD9, SMARCAL1, SOD1, SOD2, SOX17, SPP1, SPRY2, SST, STAT3, STK39, SUGP1, TCF7L2, TF, TGFB1, TGFB2, TGFB3, TGFBR1, TGFBR2, TH, THBD, TIMP1, TLR4, TMEM67, TNF, TNFRSF11B, TNFRSF1B, TNNI3, TNNT2, TP53, TREX1, TRPC6, TRPM6, TSC1, TSC2, TTC21B, TTR, TUG1, UMOD, UTS2, VCAM1, VDR, VEGFA, VHL, VWF, WDR19, WFS1, WNK1, WNK4, WT1, XDH, XPNPEP3

Column: pcbi.1014665.s006.xlsx-TableS6-TableS6_Targets_for_calculus_of_kidney
Genes (714): ABCB1, ABCB11, ABCB4, ABCC2, ABCC4, ABCC6, ABCG2, ABCG5, ABCG8, ABHD12B, ACE, ACE2, ACP4, ACR, ACSBG1, ACTB, ADCY10, ADGRL1, ADH1A, ADIPOQ, ADRA1A, ADRA1B, ADRA1D, ADSL, AGT, AGXT, AHCY, AHR, AHSG, AKAP8, AKT1, ALB, ALOX15, ALPL, ALPP, AMBN, AMBP, AMELX, AMELY, AMTN, ANKRD54, ANPEP, ANXA1, AOX1, AP1S3, AP2S1, APOE, APOL1, APRT, AQP1, AQP2, AQP5, AR, ARHGAP6, ATG16L1, ATP12A, ATP2B1, ATP2B4, ATP4A, ATP6V0A4, ATP6V1B1, ATP8B1, AVP, AVPR2, B2M, BAX, BCAS1, BCAS3, BCL2, BDNF, BGLAP, BMP3, BRCA1, BRD4, BRINP3, BSND, C1QTNF6, C1R, C1RL, C1S, C20orf204, CA2, CA6, CACNA1C, CALB1, CALCR, CALM3, CAMKMT, CAMP, CARD8, CASP1, CASP3, CASR, CATSPER1, CAV1, CBS, CBY1, CCDC144A, CCDC61, CCK, CCKAR, CCL2, CCL3, CCND1, CD14, CD36, CD4, CD44, CD79A, CD83, CD8A, CDC73, CDH1, CDK12, CDK4, CDKN1B, CDKN2A, CFTR, CHD2, CHRM3, CHRM4, CKAP4, CKB, CKM, CKMT1B, CKMT2, CLCN1, CLCN3, CLCN4, CLCN5, CLCN6, CLCN7, CLCNKA, CLCNKB, CLDN14, CLDN16, CLDN19, CLDN2, CLEC11A, CLEC19A, CLEC5A, CLPB, CNGA3, CNKSR3, CNNM4, COL17A1, COL4A3, COL4A5, COMT, CP, CREB1, CRH, CRP, CSNK1A1, CSNK1E, CST3, CTNNB1, CTNS, CTSC, CTSD, CTSG, CUBN, CXADR, CXCL8, CYCS, CYP11A1, CYP17A1, CYP19A1, CYP1A1, CYP1A2, CYP1B1, CYP24A1, CYP27A1, CYP27B1, CYP2D6, CYP2R1, CYP3A4, CYP7A1, DAPK1, DCAF15, DCAF6, DDX17, DDX39A, DEFA1, DEFA3, DEFB1, DEFB103A, DEFB4A, DGKD, DGKH, DHRS11, DLX3, DMP1, DNAH8, DNAJB1, DNAJB11, DNAL1, DNMT1, DSPP, DYNAP, EGF, EGFR, EIF3L, ELANE, EMP1, ENAM, ENPP1, EP300, EPO, ERBB2, ERCC3, ESR1, ESR2, ESRRA, ESRRB, ESRRG, F12, F2, F3, F7, FAH, FAM133B, FAM135B, FAM20A, FAM20B, FAM20C, FCGR2A, FCGR3B, FGF23, FGFR4, FN1, FOS, FOXA1, FOXI1, FPR1, FPR2, FSHR, FTCD, GALNT3, GALR3, GAMT, GANAB, GAPDH, GAST, GC, GCAT, GCG, GCM2, GDA, GGA1, GGCX, GHRHR, GIPC1, GIPR, GLP1R, GLT6D1, GLYCTK, GMEB2, GNA11, GNPDA1, GNRH1, GNRHR, GPER1, GPHN, GPR68, GPT, GPT2, GPX1, GPX2, GPX3, GPX5, GPX6, GPX7, GPX8, GREB1, GRHPR, GRIN2B, GRIN3B, GRK6, GSK3B, GSTM1, GSTT1, GSTZ1, GUSB, H1-0, H3-3B, H3-4, H3-5, H3-7, H3C12, H3C13, HAO1, HAVCR1, HBB, HCCS, HDAC9, HGD, HGF, HIBADH, HIF1A, HLA-B, HLA-DRB4, HMGCR, HMOX1, HNF4A, HOGA1, HP, HPD, HPRT1, HPX, HSD17B1, HSD17B2, HSD3B1, HSP90AA1, HSP90AB1, HSPD1, HSPG2, IDUA, IFNG, IGF1, IGF1R, IGSF3, IL10, IL17A, IL18, IL1A, IL1B, IL1RN, IL4, IL6, INMT, INS, ITGAL, ITGB2, ITGB6, ITPKC, JARID2, JPH2, JUN, KANSL1, KAT2B, KCNA3, KCNJ1, KISS1, KISS1R, KIT, KL, KLK15, KLK3, KLK4, KRT18, KRT19, KRT20, LACC1, LACTB, LAGE3, LAMA3, LAMA4, LAMB3, LAPTM4A, LCN2, LEP, LGALS4, LHCGR, LIME1, LMO4, LOC124902693, LPO, LPXN, LRP2, LRTOMT, LTBP3, LTF, LYZ, MAGED2, MAP3K11, MAPK3, MATN3, MECP2, MEN1, MGP, MIER1, MINDY4, MLYCD, MMP1, MMP13, MMP20, MMP25, MMP3, MMP8, MMP9, MOCOS, MOCS1, MOCS2, MPO, MRAP, MRI1, MRPL44, MRPL58, MSX2, MTNR1A, MTOR, MTRF1L, MUC1, MUC2, MUC4, MUC5AC, MUC6, MUC7, MXD3, MYC, MYEF2, NAGLU, NANOS3, NBPF3, NCOA1, NCOA2, NCOA3, NCOR1, NF1, NFKB1, NGF, NHERF1, NLRP3, NOS3, NOX4, NPHS1, NPHS2, NPY, NR0B2, NR1H2, NR1H3, NR1H4, NR1I2, NR1I3, NR2E3, NR3C1, NR3C2, NR5A1, NRIP1, NSMCE2, NUMA1, OAT, OCRL, ODAM, ODAPH, OGA, OPRL1, ORAI1, ORAI2, ORAI3, OSGEP, OSTM1, OVOL1, OXGR1, OXT, OXTR, P2RX3, PAH, PAQR5, PAQR6, PAQR7, PAQR8, PCMTD2, PCNA, PDE1A, PDE5A, PDILT, PDZK1, PELP1, PEX1, PEX6, PFN3, PGR, PGRMC1, PHC3, PHEX, PIK3C3, PIK3CA, PIK3CB, PIK3CD, PIK3CG, PKD1, PKD2, PKHD1, PKN1, PKN2, PLA2G6, PLXNB2, PNLIP, PNMA8A, PNP, POLR1C, POMC, PPARA, PPARD, PPARG, PPARGC1A, PPIG, PRAP1, PRELID1, PREPL, PRH2, PRKACA, PRKACB, PRKACG, PRKAG2, PRKAR1A, PRL, PRODH2, PRPF6, PRPS1, PSG5, PTEN, PTGER1, PTGS2, PTH, PTH1R, PTHLH, PXDN, PXDNL, QDPR, QPCTL, RAB24, RAP1GAP, RARS1, RASD2, RASSF1, RB1, RBM14, RBM47, REG1A, RELT, REN, RET, RFX1, RGS14, RGS17, RGS19, RHD, RHO, RNASEH2C, ROGDI, RSPH14, RUNX2, S100A6, S100A8, S100A9, S100G, SAA2, SACK1A, SACK1B, SACK1D, SACK1E, SACK1G, SACK1H, SAG, SATB1, SCARB1, SCG2, SDC1, SENP8, SEPSECS, SERPINA1, SERPINA10, SERPINA12, SHBG, SHC1, SIGLEC5, SIPA1, SIRT1, SLC10A7, SLC12A1, SLC12A3, SLC13A1, SLC13A2, SLC13A3, SLC13A5, SLC16A9, SLC17A1, SLC17A3, SLC17A5, SLC20A2, SLC22A11, SLC22A12, SLC22A13, SLC22A2, SLC22A6, SLC22A8, SLC22A9, SLC23A2, SLC24A4, SLC24A5, SLC25A25, SLC26A1, SLC26A2, SLC26A3, SLC26A4, SLC26A5, SLC26A6, SLC26A7, SLC26A8, SLC26A9, SLC2A1, SLC2A4, SLC2A9, SLC30A10, SLC34A1, SLC34A2, SLC34A3, SLC37A4, SLC3A1, SLC4A1, SLC4A4, SLC5A2, SLC5A5, SLC7A1, SLC7A9, SLC9A3, SLPI, SMOC2, SMR3A, SMR3B, SNRPD2, SNX17, SOD1, SOST, SP1, SP6, SPARC, SPP1, SPPL2A, SRC, SREBF1, SSB, SST, STAR, STAT3, STATH, STC1, STIM1, STIM2, STING1, STRN, STS, SULT1E1, SUOX, SYVN1, TAT, TBCK, TBXT, TCEA2, TCEAL2, TCF7L2, TFAP2B, TFAP2D, TFF1, TGFA, TGFB1, THRA, TIMP1, TLR2, TLR4, TMEM63B, TNF, TNFRSF11B, TNFRSF25, TNFSF11, TNPO1, TP53, TP53RK, TP63, TRIOBP, TRPC3, TRPM6, TRPV1, TRPV5, TRPV6, TSGA10IP, TSPOAP1, TUFT1, TYR, UGT1A1, UGT1A10, UGT1A4, UGT1A6, UGT1A7, UGT1A8, UGT8, UMOD, UPK1A, UPK3A, USP40, VAMP3, VDR, VEGFA, VKORC1, WDFY1, WDR72, WDR73, WFDC1, WNK4, WRN, XDH, XPC, YJU2B, ZDHHC21, ZDHHC7, ZFPL1, ZFPM1, ZGPAT, ZNF333, ZNF365, ZNF704

Column: pcbi.1014665.s006.xlsx-TableS6-Unnamed_1
Genes (1112): ABCB1, ABCC4, ABCC6, ABCG2, ABCG8, ACE, ACE2, ACHE, ACKR3, ACLY, ACO2, ACP2, ACP4, ACSL4, ACSM5, ACTA1, ACTB, ACVR1, ADA, ADAMTS1, ADAR, ADCY10, ADCY6, ADH1A, ADH1B, ADH4, ADIPOQ, ADORA1, ADRA1A, ADRA1B, ADRA1D, ADRA2B, ADRB1, ADRB2, ADRB3, AEBP1, AFP, AGBL4, AGFG2, AGT, AGTR2, AGXT, AHR, AHSA1, AHSG, AIMP2, AIP, AIRE, AKAP11, AKR1B1, AKT1, ALB, ALDH2, ALG6, ALG8, ALKBH5, ALPL, ALPP, AMACR, AMBP, AMBRA1, AMPD2, AMPD3, ANKH, ANKRD1, ANO1, ANPEP, ANXA1, ANXA2, ANXA5, ANXA6, AOPEP, AOX1, AP1S3, AP4E1, AP5B1, APCS, APEX1, APOA1, APOB, APOC3, APOE, APPBP2, APRT, AQP1, AQP11, AQP2, AQP4, AQP7, AR, ARID1B, ARL4C, ARR3, ART4, ASAH1, ASCC3, ASPN, ASRGL1, ATF4, ATG5, ATP12A, ATP1A1, ATP2B2, ATP4A, ATP6V1B1, ATRAID, ATRNL1, AVP, AVPR2, AXL, AZU1, B2M, BCAS1, BCAS3, BCR, BECN1, BFSP1, BGLAP, BICD2, BMP2, BMP4, BMP5, BMP7, BRCA1, BRD2, BRD4, BRS3, BSND, C3, C5, CA1, CA2, CA9, CACNA1C, CACNA1D, CACNA1F, CACNA1S, CACYBP, CALCA, CALCR, CAPG, CARMIL1, CASP1, CASP3, CASR, CAT, CAV1, CCDC51, CCL2, CCL27, CCL5, CCL7, CCNI, CCNL1, CCR2, CD14, CD151, CD22, CD27, CD2AP, CD38, CD4, CD40, CD40LG, CD44, CD5L, CD63, CD68, CD69, CD74, CD79A, CD8A, CD99, CDH1, CDH4, CDHR3, CDK12, CDKN3, CEBPB, CEBPD, CETN1, CETN2, CFTR, CHAC1, CHD1, CHMP4B, CHN1, CHP1, CHRFAM7A, CHRM2, CHRM3, CHST3, CKB, CKM, CLC, CLCN3, CLCN5, CLCN7, CLCNKA, CLCNKB, CLDN1, CLDN10, CLDN14, CLDN16, CLDN19, CLDN2, CLDN4, CLMP, CLOCK, CLTRN, CLU, CNMD, CNNM2, CNP, COCH, COG5, COL1A1, COL1A2, COL4A3, COL6A1, COL7A1, COLGALT1, COQ7, CP, CPAP, CPB1, CPLX2, CPM, CRHR1, CRK, CRMP1, CRP, CRYBB2, CSDC2, CSF1, CSF2, CST3, CST5, CTCFL, CTH, CTNNB1, CTSB, CTSD, CUBN, CXADR, CXCL10, CXCL8, CXCL9, CXCR4, CXCR6, CYBA, CYBB, CYGB, CYP17A1, CYP24A1, CYP27B1, CYP2D6, CYP2R1, CYP3A5, DAPK2, DCTN3, DCTN4, DDIT3, DDR1, DEFA1B, DEFB1, DENR, DESI1, DGAT1, DGKD, DGKH, DHPS, DHRS3, DICER1, DIO2, DLG1, DMD, DNAH8, DNASE1, DNASE1L3, DNLZ, DNM1L, DNMT1, DOCK7, DOCK9, DPP4, DPP7, DSG2, DUOX1, DUOX2, DYNC1H1, DYTN, EAF2, EBI3, ECRG4, EDN1, EDNRA, EEF1A1, EGFR, EHBP1, EHMT1, EIF2A, EIF2AK3, EIF4G1, ELANE, EMD, ENO1, ENO4, ENPP1, EPB42, EPHA5, EPHB2, EPHB6, EPO, EREG, ERMP1, ERN1, ESM1, ESR1, ESRRG, EVX1, EXD1, EZH2, F2, F9, FAAH, FABP1, FABP4, FADS2, FAH, FAM20A, FANCA, FARP2, FASLG, FBLN7, FBN1, FBXL20, FCGR3A, FCGR3B, FCHO2, FGA, FGF21, FGF23, FGF5, FGF7, FGFR4, FKBP5, FLNB, FMN1, FMO5, FN1, FN3K, FNDC4, FOLR3, FOSB, FOXC1, FOXD2, FOXO1, FOXO3, FSTL1, FTH1, FXN, FZD7, G2E3, G6PD, GABPA, GAL, GANAB, GAST, GBP1, GCAT, GCDH, GCG, GCKR, GCM2, GCNT2, GDF15, GDNF, GEMIN2, GGH, GGT1, GGTLC3, GH1, GIPC1, GIPR, GIT2, GJA1, GLA, GLI2, GLIS2, GLIS3, GLP1R, GLT8D1, GNAS, GNAZ, GNE, GNL3, GNRH1, GOLGA6A, GOLPH3, GORAB, GOT1, GPR42, GPR68, GPRC5A, GPRIN3, GPT, GPX1, GPX2, GPX3, GPX4, GRAP2, GREB1L, GRHPR, GRIK2, GRPR, GSDMD, GSK3B, GSR, GSTK1, GSTM1, GSTT1, GTF2H1, GUCA2B, GYPA, H1-0, HAL, HAO1, HAO2, HAS3, HAVCR1, HBB, HDAC9, HDLBP, HEBP1, HES1, HGD, HGF, HIBADH, HIP1R, HIPK2, HLA-B, HLA-DQB1, HLA-G, HMGB1, HMGCS2, HMOX1, HOGA1, HOXA11, HPD, HPGDS, HPN, HPR, HPRT1, HPS5, HPSE, HPX, HRH1, HSP90AA1, HSP90AB1, HSPA1A, HSPA4, HSPA5, HSPG2, HYOU1, IBSP, ICAM1, IDUA, IFNB1, IFNG, IFNGR1, IGBP1, IGF1, IGF1R, IGF2, IGF2BP2, IL10, IL11, IL17A, IL18, IL18R1, IL1A, IL1B, IL1R1, IL1RN, IL22RA2, IL2RA, IL6, IL6R, INMT, INO80, INS, INSM1, IQCB1, IRF1, IRF9, ISYNA1, ITGA2, ITGA3, ITGAM, ITIH1, ITIH3, ITIH4, ITPKC, ITPR1, ITSN2, JAK2, JPT2, JUN, JUNB, JUND, JUP, KANSL1, KAT5, KCNJ1, KCNK5, KCNMA1, KDM1A, KDM5D, KEAP1, KEL, KHDRBS1, KIRREL1, KIT, KITLG, KL, KLHL2, KLK1, KLK15, KLK3, KLRF1, KRAS, KRT18, KRT8, L3MBTL3, LAMA5, LAMB2, LAMC2, LAMP1, LAMP2, LAP3, LAPTM4A, LCN2, LDLR, LEP, LEPR, LGALS1, LGALS3, LIFR, LIN7C, LIPJ, LMAN2, LPA, LPAR2, LPL, LPO, LRATD2, LRIT1, LRP2, LRP6, LRPAP1, LRRC37A, LRRC37A2, LRRC55, LTBP3, LVRN, LYZ, MANF, MAP1LC3A, MAP2K1, MAP3K11, MAP3K14, MAP4K4, MAPK1, MAPK14, MAPK3, MAPK8, MAPT, MARS1, MAS1, MAS1L, MDM4, MED1, MED13, MEFV, MEI1, MEN1, MET, MFGE8, MGP, MID1, MIF, MINDY4, MMD, MME, MMP1, MMP10, MMP2, MMP7, MMP9, MORC4, MPO, MRC1, MRPL33, MSR1, MST1, MSTN, MT-CO3, MT-ND5, MTHFR, MTNR1A, MTOR, MUC1, MUC4, MUC5AC, MXD3, MYH14, MYL9, MYO1E, MYO9A, MYOD1, NACC2, NAGLU, NAP1L1, NAPSA, NAT10, NBAS, NBPF3, NCF1, NCOA4, NDUFAB1, NEDD4L, NEK4, NEK7, NEK8, NEK9, NES, NFAT5, NFE2L2, NFIA, NFKB1, NFKB2, NGF, NHERF1, NHERF2, NIPBL, NLRP1, NLRP3, NMRK2, NOD2, NOMO3, NOS1, NOS2, NOS3, NOX4, NPEPPS, NPHS1, NPNT, NPPA, NQO1, NR1I2, NR1I3, NR3C1, NRP1, NRXN2, NSMCE2, NT5DC2, NT5E, NTRK1, NUCKS1, NUDT11, NUMA1, NUP62, NXF1, NXN, OCRL, ODC1, OGA, OIT3, OLR1, OPRM1, OPTN, ORAI1, ORM1, ORM2, OSBPL8, OSM, OSMR, OTC, OVOL1, OXGR1, OXSM, P4HTM, PAM, PAQR6, PAX2, PBK, PBRM1, PBX1, PCYT2, PDCD1, PDE1A, PDE3A, PDE4B, PDE4D, PDE5A, PDE8A, PDGFRA, PDGFRB, PDILT, PDLIM3, PDP1, PEDS1, PEX5, PFDN4, PFKFB3, PFN3, PHB2, PHC3, PHEX, PICALM, PIEZO1, PIK3C2A, PIK3CA, PIK3CB, PIK3CD, PIK3CG, PINK1, PKD1, PKD2, PKHD1, PKM, PKNOX1, PLA2R1, PLAG1, PLCB1, PLCG2, PLG, PLIN5, PLOD1, PM20D1, PMM1, PMM2, POC1A, PODXL, POLDIP2, POLG, POLG2, POMC, PON1, POU2AF1, POU2AF3, POU3F3, PPA1, PPARA, PPARG, PPBP, PPIA, PPP2R3A, PPY, PRCC, PRELID1, PRH1, PRH2, PRKAA1, PRKAA2, PRKAB1, PRKAG2, PRKAR1A, PRKAR2A, PRKCB, PRKCG, PRKD1, PRKD3, PRKDC, PRL, PRODH2, PROM1, PROS1, PRPH2, PRPS1, PRRT2, PSAP, PSAT1, PSMA6, PSMG1, PTGER1, PTGER3, PTGS1, PTGS2, PTH, PTH1R, PTHLH, PVR, PYCARD, QPCTL, RAB24, RAB27A, RAB29, RAB36, RAB3C, RAB40B, RAB8A, RAC1, RARA, RASAL2, RBKS, RBP4, RCBTB1, RDH8, REN, RENBP, RET, RFX3, RGPD2, RGS14, RHD, RHEB, RHPN1, RIMBP3, RIPK2, RNASEH2C, RNF19A, RNF2, RNLS, ROBO2, RPGR, RPL17, RPL17-C18orf32, RPS6KA1, RPS6KB1, RPS6KB2, RSPH14, RUNX1, RUNX2, RXRA, S100A1, S100A12, S100A6, S100A8, S100A9, S100B, SAA1, SAA2, SAG, SAT1, SBF2, SCAF11, SCFD1, SCN7A, SCNN1B, SDC1, SDC2, SDF4, SEC14L2, SEL1L, SELE, SELENOK, SELENOS, SELL, SERPINA1, SETD2, SGK1, SH2D1A, SH3BP1, SHBG, SHCBP1, SHPK, SIGMAR1, SIK1, SIRAL1, SIRT1, SIRT3, SLA2, SLC12A1, SLC12A2, SLC12A3, SLC13A2, SLC13A3, SLC13A5, SLC14A1, SLC14A2, SLC15A2, SLC16A10, SLC17A1, SLC17A2, SLC17A5, SLC1A1, SLC22A1, SLC22A12, SLC22A2, SLC22A6, SLC22A8, SLC25A21, SLC25A25, SLC26A1, SLC26A11, SLC26A2, SLC26A3, SLC26A4, SLC26A5, SLC26A6, SLC26A9, SLC2A1, SLC2A6, SLC2A9, SLC30A10, SLC34A1, SLC34A2, SLC34A3, SLC36A1, SLC38A7, SLC3A1, SLC41A1, SLC41A3, SLC45A3, SLC4A1, SLC4A5, SLC4A7, SLC4A8, SLC4A9, SLC5A1, SLC5A2, SLC5A8, SLC67A1, SLC6A18, SLC6A19, SLC6A20, SLC7A11, SLC7A2, SLC7A9, SLC9A3, SLCO1B1, SLCO6A1, SLPI, SMAD7, SMN1, SMYD2, SNCA, SNRPD2, SNU13, SOAT1, SOD1, SOD2, SOFU1, SOST, SOX4, SOX9, SP7, SPARC, SPARCL1, SPATA2, SPATA31H1, SPCS1, SPG7, SPP1, SPP2, SPPL2A, SPPL2C, SPRR1A, SPRY1, SQSTM1, SRC, SSTR4, STAM2, STAT1, STAT3, STAT6, STATH, STC1, STH, STIM1, STK11, STK39, STOM, STOML3, STS, STUB1, SUCNR1, SUGP1, SULT2A1, SUV39H1, SYTL3, TAC1, TAF8, TAGLN, TAX1BP1, TBC1D9, TBCE, TBX18, TBX2, TBX4, TCF19, TCF7L2, TCN2, TF, TFAP2B, TFAP2D, TFCP2L1, TFEB, TFF1, TFF2, TFF3, TFPI2, TFRC, TGFB1, TGFB2, TGFB3, TGFBR2, TGM2, THBS1, THBS2, TIMP1, TJP1, TLR1, TLR2, TLR3, TLR4, TMBIM4, TMED7, TMEM171, TMEM67, TMPRSS11D, TNF, TNFAIP2, TNFRSF11A, TNFRSF11B, TNFRSF1A, TNFSF11, TNNI3, TNPO1, TNS1, TP53, TP73, TRAPPC4, TRERF1, TRIM13, TRIM21, TRIOBP, TRPC3, TRPM6, TRPM7, TRPV1, TRPV5, TRPV6, TSHZ3, TUFM, TWF2, TWIST1, TXNIP, UBAP1, UBE3A, UCMA, UCN2, UGGT2, UGT1A1, UGT1A10, UGT1A3, UGT1A4, UGT1A6, UGT1A7, UGT1A8, UGT8, UHRF1, ULK1, UMOD, UMPS, UPK2, UPK3A, UPP1, UPP2, UQCC5, UROD, USO1, USP2, UTRN, VAMP8, VCAM1, VDR, VEGFA, VHL, VIM, VIPR1, VKORC1, WDR72, WEE1, WHAMM, WNK2, WNT11, WNT5A, WT1, WTIP, XDH, XIRP1, XK, XRCC6, YAP1, YY1AP1, ZC3H12A, ZC3H12D, ZEB2, ZFP36L2, ZFPM1, ZGLP1, ZNF185, ZNF365, ZNF697, ZNG1A, ZNG1B, ZNG1C, ZNG1E, ZNG1F

Column: pcbi.1014665.s006.xlsx-TableS6-Unnamed_2
Genes (183): ABCC6, ABCG2, ACE, ADRA1A, ADRA1B, ADRA1D, ADRB3, AGT, AGXT, AHR, AHSG, AKT1, ALB, ALPL, AMPD3, AOPEP, AP1S3, AP4E1, APOE, AQP1, AQP2, AR, ARID1B, ASCC3, ATP6V1B1, ATRAID, AVPR2, B2M, BCAS1, BCAS3, BRCA1, BSND, CACNA1C, CACNA1D, CACNA1F, CACNA1S, CASR, CBS, CCL2, CCND1, CD44, CDH1, CDKN2A, CFTR, CLCN5, CLCNKB, CLDN10, CLDN14, CLDN16, CLDN19, COL4A3, COL4A5, CP, CRHR1, CRP, CTNNB1, CUBN, CYP24A1, DGKD, DGKH, EGF, EGFR, ENPP1, EP300, ERBB2, ESR1, F2, FAAH, FBXL20, G2E3, GANAB, GCKR, GIPR, GRHPR, H1-0, HAO1, HBB, HIBADH, HNF4A, HPRT1, IDUA, IFNG, IFNGR1, IGF1, IL10, IL1B, IL6, INS, ITIH3, ITIH4, KCNJ1, KCNK5, KIT, KLK1, KLK15, L3MBTL3, LRP2, LRRC37A2, MED13, MTOR, MUC1, MYC, NACC2, NAGLU, NEK4, NF1, NHERF1, NLRP3, NPHS1, NPHS2, NUCKS1, OCRL, OPRM1, OXGR1, PAQR6, PDE3A, PDE4D, PDE8A, PDILT, PIK3CA, PKD1, PKD2, PKHD1, PLCB1, PM20D1, POU2AF1, PPARG, PRKAG2, PRKD1, PRPS1, PTEN, PTGS1, PTGS2, RAB36, RB1, REN, RET, RFX3, RGS14, RNLS, SAG, SCNN1B, SETD2, SLC12A1, SLC12A3, SLC15A2, SLC22A2, SLC25A25, SLC26A1, SLC26A9, SLC2A1, SLC30A10, SLC34A1, SLC34A3, SLC3A1, SLC4A1, SNRPD2, SOX9, SPP2, SRC, STAT3, STC1, TBX18, TBX2, TBX4, TFAP2B, TGFB1, TMEM171, TNF, TNFRSF11B, TP53, TRPM6, TRPV1, TRPV5, UGT8, UMOD, VDR, VEGFA, WDR72, WNT5A, ZFP36L2, ZFPM1, ZNF365
